Paper: PMC5696571
Source: Rummagene, which extracts columns of genes from supplementary tables. Genes are given as human symbols even where the study used another organism, and not in the table's order.

Column: v1.xml-Table_1-Molecular_targets
Genes (11): ALK, BRAF, EGFR, ERBB2, FGFR1, MET, NTRK1, PIK3CA, RET, RIT1, ROS1
